Paper: PMC4980020
Source: Rummagene, which extracts columns of genes from supplementary tables. Genes are given as human symbols even where the study used another organism, and not in the table's order.

Column: pone.0160573.s004.xlsx-S3_Table_ebi_grasp_catalog_pval-Gene
Caption: based on replication requiring only the same three digits of the ICD-9 code category. **S3**  Replicating Exact ICD-9 code results.(XLSX)  Click here for additional data file
Genes (59): ADIPOR1, AEBP2, AFF3, ALOX5, ARHGAP31, ATXN10, BRDT, CARMIL1, CCSER1, CD80, CDH7, CEMIP, DDC, ENOX1, ERRFI1, FRMD4A, GNAI2, GRB10, HS3ST3A1, IDO2, IRF4, KATNAL1, KRTAP5-3, LBR, LONRF2, LRP1B, MACIR, MAGI3, MYT1L, NLRP3, OR7A10, P4HA2, PARD3B, PARK7, PDLIM4, PLA2G2E, PLK2, POGLUT1, PPIP5K2, PRDM15, RAB3A, REV3L, RORA, SEMA3B, SERINC5, SLAIN1, SLC16A10, SORCS1, TAGAP, THTPA, TIMMDC1, TLL1, TMEM174, TMEM39A, TSN, UBXN2B, ZBTB46, ZNF804A, ZNF804B

Column: pone.0160573.s002.xls-Sheet1-Gene_Symbol
Caption: to be involved in the immune system within a specific set of genes (see **S1 Table**)  A list of immune related genes.(XLS)  Click here for additional data file
Genes (34): CD4, CD40, CD80, CD86, IL13, IL2, IL2RA, IL4, IL4R, MYD88, NFKB1, NFKB2, RELA, RELB, RXRA, SMAD1, SMAD2, SMAD3, SMAD4, SMAD5, SMAD6, SMAD7, SMAD9, TGFA, TGFB1, TLR1, TLR10, TLR2, TLR3, TLR4, TLR5, TLR6, TLR9, TNF

Column: pone.0160573.s007.xls-Sheet1-Gene
Caption: genes with information on potential functionality using two public databases: HaploReg V2 and SCAN (**S6 Table**)  Annotation via SCAN and HaploReg.(XLS)  Click here for additional data file
Genes (40): BMP2, BRD2, DDC, DNTTIP2, ENOX1, ENTPD7, EOMES, GJD4, GPX3, GRB10, HLA-DMA, HLA-DOB, HLA-DRA, HLA-DRB1, IDO2, IRF4, LACC1, LCE1B, LRRC30, MYT1L, NOTCH4, PITX2, PLK2, PRDM1, QKI, RAB38, RBM17, RETNLB, RRP15, SDC4, SLC16A10, SPATA31F1, SRRM4, SYS1, TBX3, TLL1, TRPS1, U2SURP, WDR11, XCR1

Column: pone.0160573.s005.xlsx-Sheet1-Gene
Caption: replication requiring only the same three digits of the ICD-9 code category. S3 and **S4**  Replicating Category ICD-9 code results.(XLSX)  Click here for additional data file
Genes (688): ABCA1, ABCB9, ABCG2, ABHD6, ACAP2, ACOX2, ADAM20, ADAM23, ADAMTS12, ADAMTS2, ADARB2, ADGRL2, ADIPOR1, AEBP2, AFF3, AGPAT4, AK5, AK9, AKAP6, AKR1B1, AKT3, ALDH1A3, ALDH1B1, ALDH7A1, ALK, ALOX5, ANK3, ANKRD55, ANKS1A, ANXA6, APBB2, APOA5, APP, ARB2A, ARHGAP26, ARHGAP31, ARHGAP9, ARHGEF10L, ARHGEF3, ARL1, ARPC2, ASCL2, ASIC2, ATE1, ATF7, ATG5, ATN1, ATP10A, ATRIP, ATXN10, B3GNT2, BACH2, BANK1, BAZ1A, BCAR1, BEST3, BICD1, BLTP1, BMP2, BORA, BORCS7, BRD2, BRDT, BTBD8, C11orf96, C2CD2, C2CD4B, C3orf18, CABLES1, CACNA1C, CACNA1S, CACNA2D2, CACNA2D3, CACNG8, CADPS, CALCR, CAMK1G, CAMKV, CAPSL, CARMIL1, CAST, CCDC122, CCDC148, CCDC15, CCDC62, CCL13, CCL8, CCNY, CCR3, CCR9, CCSER1, CD226, CD40, CD5, CD6, CD80, CDC42EP5, CDH1, CDH11, CDH2, CDH3, CDH7, CDK2AP1, CDKAL1, CEACAM5, CELF2, CEMIP, CEMIP2, CEP128, CEP72, CETP, CHMP6, CHODL, CHST10, CLDN10, CLMP, CLSTN2, CMIP, CMKLR2, CNOT10, CNTNAP2, COL27A1, COL4A2, COP1, COXFA4, CPLANE1, CPNE5, CR1L, CR2, CRPPA, CRTAC1, CSMD1, CSMD3, CSNK1G3, CTBP2, CTIF, CTNNA3, CTRB2, CTSB, CUL2, CXCL12, CXCL13, CYLD, CYP11A1, CYP17A1, CYS1, DAB1, DCAF17, DCTN2, DDAH1, DDC, DDIT3, DEAF1, DGKB, DIS3L2, DLGAP1, DNAI7, DNAJB6, DNAJC6, DNAJC7, DNASE1L3, DNMT3L, DNTTIP1, DNTTIP2, DOK6, DPP10, DSCAML1, DYRK3, E2F3, EBF1, EDDM3B, EDIL3, EFCAB5, ELMO1, EML6, EMSY, ENOX1, ENTPD7, EOMES, EPB41L2, EPHA5, ERAP1, ERC2, ERGIC3, ERRFI1, ESRRG, ETS1, F2, F5, FAM120B, FAM167A, FARSB, FASTKD3, FAT2, FAT3, FBXL20, FCHSD2, FCMR, FEZ1, FGB, FGF12, FGFR2, FHDC1, FILIP1, FLACC1, FLRT2, FMO3, FNDC1, FOCAD, FOXE1, FOXL1, FOXP1, FPR3, FRMD4A, FSHR, FURIN, FUT1, GABBR1, GABRA4, GABRB1, GALC, GALR1, GFI1, GFPT1, GJD4, GLB1, GLIS1, GLIS3, GLRB, GNAI2, GPC6, GPLD1, GPR65, GPX3, GRB10, GRIK2, GRIN2B, GRM7, GSN, H1-1, H2AC6, H3C2, H3C3, HDAC9, HECTD4, HELB, HHAT, HIVEP1, HLA-DMA, HLA-DOB, HLA-DQA1, HLA-DQB1, HLA-DRA, HLA-DRB1, HLA-E, HMGA2, HMGB1, HMGCLL1, HNF4G, HS3ST3A1, HUS1, IDO2, IFI30, IGL, IKZF1, IL10, IL10RA, IL12A, IL12RB2, IL15, IL18RAP, IL1R2, IL2, IL21, IL23R, IL2RA, IL2RB, IL33R, IL4R, IL6, IL7, IL7R, INPP5E, INTS6, IP6K3, IQCJ-SCHIP1, IRF2, IRF4, IRF5, IRF8, IRX1, ITGA6, ITGA9, ITGB3, ITIH1, ITPR3, JADE2, JAK1, JAK2, JCAD, KATNAL1, KCNH7, KCNK2, KCNK3, KCNQ3, KCTD6, KDM4C, KIAA0319, KIAA1217, KIF16B, KIF21B, KIF2A, KIF5A, KIFAP3, KIR3DL2, KIRREL3, KITLG, KLHL23, KLHL29, KRT34, KRTAP5-3, KSR1, LACC1, LAMA4, LAMB1, LAMP3, LBR, LCE1B, LCE1E, LCE3E, LCTL, LDB2, LEKR1, LHFPL3, LHFPL6, LILRA4, LIN7A, LIPA, LNPEP, LONRF2, LRATD1, LRP1B, LRRC30, LRRC32, LRRC46, LRRK2, LSM4, LTA, LYN, LYPLAL1, MACIR, MACROD2, MAGI3, MAP3K4, MAP4K4, MAPKAPK2, MAST4, MB21D2, MBD6, MBP, MED13, MEF2C, METRNL, METTL8, MICA, MICAL3, MICB, MLN, MMP2, MND1, MON1A, MPHOSPH9, MPV17L2, MRS2, MSC, MSRA, MTMR3, MTRFR, MTRR, MTUS2, MYCN, MYH8, MYT1L, N4BP1, NAA25, NALCN, NBN, NDFIP1, NDUFAB1, NEIL2, NEU3, NEUROD2, NEUROD6, NFKB1, NFKBIL1, NHLRC2, NLRP3, NMB, NOL10, NOTCH1, NOTCH4, NRCAM, NRG3, NRP1, NRXN1, NSG2, NSUN7, NT5C1B-RDH14, NUAK1, NUDT12, NXPE2, OLFML3, OR10C1, OR12D2, OR12D3, OR14J1, OR2H2, OR51I1, OR7A10, OSBPL7, OTOG, OTUD4, OTUD7A, P4HA2, PADI4, PALMD, PAPOLG, PAPSS1, PARD3B, PARK7, PBK, PCBP3, PCDH7, PCDH9, PCSK7, PDE1C, PDE4B, PDHB, PDLIM4, PEMT, PFKFB4, PFKP, PHLPP1, PHTF1, PIEZO1, PIGR, PINX1, PITPNC1, PITPNM2, PITX2, PKIA, PKIG, PLA2G2E, PLCH1, PLCXD3, PLEKHH3, PLK2, PLK5, PMPCA, PODN, POGLUT1, POMGNT2, POU2AF3, PPARGC1B, PPHLN1, PPIL2, PPIP5K2, PPP1R1B, PPP4R2, PRAG1, PRDM1, PRDM15, PRDM2, PRDM9, PRMT8, PRORP, PRR5L, PSD3, PSMA6, PSMB9, PSORS1C1, PTGER4, PTPN11, PTPRD, PTPRG, PTPRK, PTPRR, PTTG1, PXK, QKI, QRSL1, RAB38, RAB3A, RARS1, RBFOX1, RBM17, REG3A, RETNLB, REV3L, REXO2, RFX3, RGS21, RIN2, RIT1, RORA, RPAP2, RPGRIP1L, RPL3, RPL6, RPP14, RRP15, RSBN1, RSPO3, SANBR, SAV1, SAXO1, SBNO1, SCUBE3, SDC4, SDHC, SDK1, SDK2, SEC16A, SEC61A2, SEMA3B, SEMA6A, SERGEF, SERINC5, SERPINB11, SETBP1, SH2D4B, SH3D19, SH3RF3, SHB, SHISAL1, SHROOM3, SIRPB1, SLAIN1, SLC14A2, SLC15A4, SLC15A5, SLC16A10, SLC1A2, SLC1A5, SLC20A2, SLC2A13, SLC35F3, SLC37A2, SLC38A10, SLC39A11, SLC44A5, SLC4A10, SLC60A2, SLC9A4, SLC9A8, SMAD4, SMARCE1, SMG7, SNAI1, SNTG2, SNX13, SORCS1, SOX21, SOX6, SP140, SP3, SPACA1, SPAG17, SPATA31F1, SPEF2, SPRED2, SQOR, SRP54, SRRM4, ST6GALNAC3, STAT1, STX2, STXBP4, SULT2B1, SYN3, SYNE1, SYNE2, SYS1, SYT11, TAF3, TAGAP, TAP2, TBC1D8, TBX3, TCF4, TEC, TENM4, TET2, TFDP1, TGFA, TGFBI, THADA, THSD7B, THTPA, TIMMDC1, TLL1, TLR6, TM9SF2, TMEM116, TMEM174, TMEM178B, TMEM196, TMEM200A, TMEM207, TMEM39A, TMEM89, TMTC1, TMTC2, TNFAIP3, TNFRSF11B, TNFSF15, TNFSF4, TNFSF8, TNIP1, TNR, TOX, TP63, TPD52L1, TPK1, TPPP, TRHDE, TRIM10, TRIM15, TRIM31, TRIM38, TRIM40, TRPA1, TRPS1, TSBP1, TSHR, TSN, TTC1, TTC27, TTC33, TTPAL, TUBGCP5, TUSC1, TYK2, U2SURP, UBAC2, UBAP2, UBD, UBE2E3, UBTD2, UBXN2B, UGT3A1, UQCC2, USH1C, USH2A, USP34, UTP20, VAV1, VCAM1, VDR, VIL1, VRK1, WDFY4, WDR11, WDR45B, WDR72, WNK2, WWOX, XCR1, XKR6, YPEL1, YWHAZ, ZBTB38, ZBTB46, ZC2HC1A, ZC3H3, ZC3HAV1L, ZCCHC4, ZFPM2, ZKSCAN2, ZNF221, ZNF300, ZNF335, ZNF366, ZNF438, ZNF76, ZNF804A, ZNF804B, ZZEF1

Column: pone.0160573.s006.xls-Sheet1-Gene
Caption: the genes in which the variants are located. This process resulted in 409 associations (**S5 Table**)  Autoimmune/Immune-related category ICD-9 code results.(XLS)  Click here for additional data file
Genes (99): ADIPOR1, AGPAT4, AKT3, ANK3, ANKRD55, ANKS1A, ANXA6, BACH2, BMP2, BRD2, CACNA2D3, CAMK1G, CAST, CCDC148, CLSTN2, CNTNAP2, CTIF, CXCL13, DCAF17, DDC, DNTTIP2, E2F3, ENOX1, ENTPD7, EOMES, EPHA5, ERAP1, ESRRG, GABRA4, GJD4, GPX3, GRB10, HLA-DMA, HLA-DOB, HLA-DRA, HLA-DRB1, IDO2, IL23R, IL6, INTS6, IRF4, KCNK3, KIAA1217, KIRREL3, KSR1, LACC1, LCE1B, LRRC30, MAP4K4, MB21D2, MED13, METTL8, MYT1L, NBN, NOTCH4, PADI4, PHTF1, PITX2, PLK2, POMGNT2, PRDM1, PRDM15, QKI, QRSL1, RAB38, RBM17, RETNLB, REV3L, RFX3, RRP15, RSBN1, SDC4, SDK1, SEMA6A, SERPINB11, SLC16A10, SLC60A2, SPATA31F1, SRRM4, STXBP4, SYS1, TAF3, TBX3, TCF4, TLL1, TLR6, TNFSF8, TNIP1, TOX, TPD52L1, TRPS1, TSBP1, U2SURP, USH2A, VDR, WDR11, XCR1, ZBTB38, ZZEF1
